Paper: PMC6914953
Gene lists read by software from the paper's tables and supplementary files (Rummagene). Names were converted to human gene symbols, whatever the organism studied; row order is not kept.

Column: ACP2019-5310684.nxml--GN
Caption: PICK1, COL4A2, and ITGA1. The detailed information about these 14 proteins is listed in **Table 4**  The 14 differentially expressed proteins enriched in “focal adhesion” pathwayCOL6A3MYLKVASPFLNCFLNAACTN2PARVAACTN1ITGA5CAV1VCLPRKCACOL4A2ITGA1
Genes (14): ACTN1 ACTN2 CAV1 COL4A2 COL6A3 FLNA FLNC ITGA1 ITGA5 MYLK PARVA PRKCA VASP VCL
